Paper: PMC8733161
Source: Rummagene, which extracts columns of genes from supplementary tables. Genes are given as human symbols even where the study used another organism, and not in the table's order.

Column: fcvm-08-743519.nxml--Unnamed_0
Caption: types responsible for the secretion of these proteins were analyzed with online tool (https://data.humancellatlas.org) (**Table 2**)  List of upregulated genes in aortic tissues of Standford type A dissectionFOSRGS1IL8ZFHX4PMAIP1EGR1ANGPT2PDK4CARD6NFKBIZFN1CCL3ZNF404RUNX2FARP1COL6A3SAMHD1TNFAIP3
Genes (18): CARD6, PDK4, FOS, FN1, PMAIP1, RUNX2, ANGPT2, FARP1, COL6A3, SAMHD1, ZNF404, EGR1, RGS1, CCL3, CXCL8, TNFAIP3, ZFHX4, NFKBIZ
